Paper: PMC11142722 (part 2 of 2)
Gene lists read by software from the paper's tables and supplementary files (Rummagene). Names were converted to human gene symbols, whatever the organism studied; row order is not kept.

Column: ppat.1012058.s015.xlsx-S8-B_Reactome_Input_Log2_HCMV_dUL26_-2
Genes (559): ABCA8, ABCC9, ABI3BP, ACKR3, ACKR4, ACP3, ACSL5, ACTA2, ACTBL2, ACTG2, ACTN2, ACVRL1, ADA2, ADAMTSL1, ADGRA2, ADGRF4, AKNAD1, AKR1B10, AKR1C1, ALDH3B1, ALPK2, ANGPT1, ANGPTL1, ANKRD1, AOX1, APOBEC3D, APOBEC3G, APOL1, APOL2, APOL3, APOL6, ARHGDIB, ARSI, ART3, ASB2, ATP1A2, ATP6V0D2, ATP8B4, AURKB, B3GALT2, BATF2, BDKRB1, BDKRB2, BEST2, BEST3, BIRC3, BIRC7, BMP5, BST2, BTN3A1, BTN3A2, BTN3A3, C1QTNF7, C1S, C1orf54, C3, C3AR1, C4A, CA12, CARD16, CASP1, CASS4, CAV1, CAVIN2, CAVIN3, CCBE1, CCDC81, CCDC9B, CCL2, CCL20, CCL3, CCL5, CCN2, CCN4, CCR1, CCR7, CCRL2, CD14, CD163L1, CD22, CD248, CD274, CD300C, CD36, CD38, CD4, CD44, CD69, CD7, CD74, CD96, CDH6, CDK15, CEMIP, CEP295NL, CETP, CFH, CH25H, CHI3L1, CHRM2, CHRNA1, CHRNA4, CLDN1, CLEC3B, CLEC7A, CLIC2, CMKLR1, CMPK2, CNTNAP1, COL15A1, COL17A1, COL1A1, COL3A1, COL4A1, COL4A6, COL6A3, COL8A1, COLEC10, CPA4, CPN2, CRABP2, CRB1, CSF1, CSF2, CTHRC1, CTSO, CTSS, CXCL10, CXCL11, CXCL8, DDO, DDX60, DDX60L, DHRS2, DHX58, DIO2, DKK1, DOCK2, DPP4, DTX3L, DUSP10, DYDC2, EBI3, ECE1, ECM2, EDA2R, EGF, EGR1, EHF, ENKUR, ENPP6, EPSTI1, ERAP2, EREG, ESRRB, ETV7, EVI2B, F2RL2, F2RL3, F3, FAIM2, FAM180A, FAM50B, FAP, FCAMR, FCRLA, FER1L6, FGF1, FGF7, FGL2, FHL2, FIBIN, FILIP1L, FKBP9, FN1, FOXF1, FST, FUT3, FXYD2, G0S2, GAL3ST1, GALNT15, GALNT5, GALNT9, GAS6, GASK1B, GBP1, GBP2, GBP3, GBP4, GBP5, GDF15, GDF5, GGT5, GIMAP2, GJD3, GLIPR1, GPNMB, GPR65, GPR84, GRIA4, GRIP2, GSG1, H2BC5, HBD, HBE1, HCAR2, HELZ2, HERC6, HFE, HGF, HKDC1, HLA-DMA, HNMT, HRC, HRCT1, HSD11B1, HSD17B2, HSH2D, HSPB6, ICAM4, ID1, IDO1, IFI16, IFI27, IFI35, IFI44, IFI44L, IFI6, IFIH1, IFIT1, IFIT1B, IFIT2, IFIT3, IFITM1, IFITM2, IFITM3, IFNB1, IGFBP3, IGFBP4, IGFBP5, IGFBP6, IKBKE, IKZF3, IL15RA, IL16, IL17B, IL18, IL1B, IL1R2, IL24, IL27, IL32, IL33R, IL34, IL4I1, IL6, IL7R, INMT, INSYN2B, IP6K3, IRAG1, IRF2BPL, IRF7, ISG15, ISG20, ITGA11, ITGA2, ITGBL1, KCNH4, KCNJ15, KCNJ6, KISS1, KLF17, KLHDC7A, KRT15, KRT34, KRT7, KYNU, LAMA4, LAMB3, LAMC2, LAPTM5, LCP2, LGALS3BP, LGALS9, LIF, LIPC, LOX, LOXL1, LPAR6, LRRC15, LRRC17, LRRN3, LRRN4CL, LRRTM2, LSAMP, LSP1, LTBP1, LUM, LURAP1L, LY6E, MAMDC2, MAP2K6, MAP3K7CL, MASP1, MEST, MFAP4, MMP1, MMP19, MMP3, MOBP, MT2A, MUC1, MUC4, MVP, MX1, MX2, MXRA5, MYBPH, MYEOV, MYLK, MYO18A, MYOM3, MYPN, NAV3, NCF1, NCF2, NID1, NMI, NNMT, NPC1L1, NRM, NRXN1, NT5E, NWD1, OAS1, OAS2, OAS3, OASL, OLFML3, OLR1, OMP, OR51E2, OTOF, OXTR, P2RX7, PAMR1, PARP10, PARP9, PAX8, PCDH18, PCDHB7, PCDHGA10, PCDHGA2, PCDHGA3, PCDHGA6, PCDHGB1, PCDHGB3, PCDHGC3, PCDHGC4, PCDHGC5, PDCD1LG2, PDE10A, PDE6A, PDE7B, PDGFRB, PDGFRL, PECAM1, PHLDA1, PIGR, PIK3CG, PIK3IP1, PLAAT2, PLAAT4, PLAT, PLAU, PLAUR, PLEKHA4, PLEKHA6, PLSCR1, PLXNC1, POGLUT3, POPDC2, POSTN, PRLR, PROCR, PRSS23, PSG1, PSG2, PSG4, PSG5, PSG9, PSMB10, PSMB9, PSORS1C1, PTCHD4, PTGER1, PTGES, PTGIR, PTN, PTPN22, PTX3, QPRT, RAB27B, RAB7B, RAC2, RAD21L1, RAET1E, RASL12, RBM43, RELB, RFX8, RGS18, RHBDL2, RIBC2, RIGI, RIN1, RIPOR2, RIPOR3, RND3, RNF112, RNF212B, ROBO4, RSAD2, RTP4, S100P, SAMD9, SAMD9L, SAMHD1, SBSN, SCARA5, SCN2A, SCN3A, SCN7A, SECTM1, SELL, SEMA3A, SEMA3C, SERPINB2, SERPINB7, SERPINE1, SERTM2, SH2D7, SH3TC2, SHOC1, SIGLEC15, SLA, SLC13A3, SLC14A1, SLC15A3, SLC16A4, SLC16A6, SLC1A7, SLC22A4, SLC28A3, SLC2A5, SLC34A2, SLC51B, SLC7A14, SLITRK6, SNPH, SOCS1, SP110, SP140, SPARC, SPATA18, SPOCD1, SRPX2, SSTR1, SSTR3, STC1, STMN3, STRA6, SUCNR1, SVEP1, SYCE2, SYP, SYTL5, TAGLN, TAP2, TAPBPL, TCF21, TCHH, TCIM, TEK, TERT, TEX29, TFPI, TFPI2, TGFBI, TGFBR2, TGM2, THBS1, THEMIS2, THSD4, TIMD4, TIMP3, TLR3, TM4SF18, TMEM100, TMEM119, TMEM140, TMEM144, TMEM154, TMEM156, TMEM158, TMEM26, TMEM35A, TMEM52B, TMT1A, TNC, TNFAIP6, TNFRSF11B, TNFRSF14, TNFRSF19, TNFSF10, TNFSF13B, TNFSF14, TNFSF15, TNFSF18, TNFSF4, TNNT2, TNS4, TNXB, TRANK1, TRAPPC3L, TRIM14, TRIM22, TRIM55, TRIML2, TRPA1, TXLNB, TXNIP, UBA7, UBE2L6, UNC13A, USP18, UTS2B, VCAM1, VCAN, VEGFC, VNN2, VWA5A, WARS1, WFDC1, WFDC3, WNT16, XAF1, XDH, XIRP1, XIRP2, XKR5, XPNPEP2, YY2, ZAN, ZC3H11D, ZNF541, ZSCAN4

Column: ppat.1012058.s016.xlsx-S9-Unique_Enteties_from_top_10_reactome_terms_PIAS1KO_TNFα_ntg_TNFα_Table_S7
Genes (227): ACAA1, ADAR, AKT1, AKT2, ALDOA, ALDOC, AMPD3, ANPEP, ANXA2, AP1G1, AP2M1, AP2S1, ARHGAP45, B2M, BCAM, BCL2L1, BIRC3, BST1, BST2, BTN2A2, BTN3A1, BTN3A3, C3AR1, C4A, C6, C7, CALM1, CAMK2D, CARD11, CASP1, CASP8, CCDC71L, CCL5, CCND1, CCR1, CD274, CD34, CD44, CD47, CD68, CD74, CDC50A, CDK13, CDKN1A, CFH, CFHR3, CGAS, CIITA, CLEC2B, CSF1, CTSL, CTSS, CXCL10, CYLD, DAPP1, DEF6, DHX58, DSP, DTX3L, DUSP6, EBI3, EIF2AK2, EIF4G1, ERAP2, FABP5, FBXO32, FGF2, FN1, GATA3, GBP1, GBP2, GBP3, GBP4, GBP5, GBP6, GBP7, GSDMD, HAVCR2, HERC3, HERC5, HERC6, HLA-B, HLA-C, HLA-E, HLA-F, HMOX2, HPSE, HSPA6, ICAM1, IFI16, IFI27, IFI30, IFI35, IFI6, IFIH1, IFIT1, IFIT2, IFIT3, IFIT5, IFITM1, IFITM2, IFITM3, IKBKE, IL15RA, IL18BP, IL1RAPL1, IRAK2, IRAK3, IRAK4, ISG15, ISG20, ITGA4, ITPR3, JAK2, JUN, KBTBD8, KIFAP3, LAP3, LGALS9, LGMN, LMO7, LNPEP, MAP2K1, MCL1, MEF2C, MUC1, MX1, MX2, MYD88, MYH9, N4BP1, NAPA, NECTIN2, NOD1, OAS1, OAS2, OAS3, OASL, P2RX7, PANX1, PDCD1LG2, PDK1, PGAM1, PHACTR2, PIK3AP1, PKM, PLAC8, PLAUR, PML, POLR3C, POLR3G, PPP2R5C, PSMA2, PSMA4, PSMB10, PSMB8, PSMB9, PTX3, PVR, RAPGEF3, RBCK1, RELA, RICTOR, RIGI, RIPK2, RNF114, RNF115, RNF144B, RNF19B, RNF213, RPS6KA5, RSAD2, S100A11, SAMHD1, SEC61G, SERPINB10, SERPINB2, SERPING1, SIGLEC15, SLC2A5, SLC44A2, SMAD3, SMURF2, SNRPA1, SOCS2, SOD2, SP100, SP110, STAT1, STAT6, STBD1, STING1, SUMO1, TAP1, TAP2, TICAM1, TLR2, TLR3, TMEM63A, TNFRSF14, TNFSF13B, TNFSF18, TNFSF4, TNFSF9, TREX1, TRIM14, TRIM21, TRIM22, TRIM25, TRIM26, TRIM38, TRIM5, TRIM68, TUBA4A, TXNIP, UBA6, UBA7, UBC, UBE2L6, UBR1, UBR2, UNC93B1, USP18, XAF1, XDH, ZBP1, ZEB1

Column: ppat.1012058.s016.xlsx-S9-Unique_Enteties_from_top_10_reactome_terms_HCMV_dUL26_S8
Genes (322): ACP3, ACTR3, ADA2, ADAM17, ADAR, ADGRE5, AGA, ALDH3B1, ALPK1, AMPD3, ANPEP, ANXA1, APP, ASB2, ASB5, ATP6V0D2, ATP8B4, B2M, B4GALT1, BCL2L1, BIRC3, BIRC5, BST1, BST2, BTN1A1, BTN3A1, BTN3A2, BTN3A3, C1R, C1S, C3, C3AR1, C4A, C4B, C5AR1, C7, CAMK2A, CASP1, CASP10, CASP4, CASP8, CCL2, CCL20, CCL3, CCL5, CCND1, CCR1, CD14, CD200R1, CD22, CD248, CD274, CD300C, CD34, CD36, CD4, CD44, CD68, CD74, CD81, CD96, CDA, CDKN1A, CEACAM1, CEBPD, CES1, CFH, CHI3L1, CIITA, CKAP4, CLEC2B, CLEC7A, CMTM6, COL17A1, COL1A1, COL1A2, COL3A1, COLEC10, CPN2, CRISPLD2, CSF1, CSF2, CTF1, CTSC, CTSK, CTSO, CTSS, CXCL10, CXCL8, DBP, DHX58, DOCK2, DTX3L, DTX4, DUSP6, EBI3, EDA2R, EGR1, EIF2AK2, ERAP1, ERAP2, FCGR2A, FGF2, FGL2, FGR, FN1, FOLR3, GBP1, GBP2, GBP3, GBP4, GBP5, GLIPR1, GPR84, GSDMD, GSTO2, HAS2, HERC5, HERC6, HGF, HKDC1, HLA-B, HLA-DMA, HLA-E, HLA-F, ICAM1, ICAM2, ICAM4, IFI16, IFI27, IFI35, IFI6, IFIH1, IFIT1, IFIT2, IFIT3, IFITM1, IFITM2, IFITM3, IFNB1, IFNL1, IKBIP, IKBKE, IL12A, IL13RA2, IL15RA, IL16, IL17RE, IL18, IL18BP, IL18R1, IL1B, IL1R1, IL1R2, IL1RN, IL20RB, IL21R, IL22RA1, IL24, IL27, IL31RA, IL32, IL33R, IL34, IL4R, IL6, IL6R, IL7, IL7R, IQGAP3, IRF1, IRF7, IRF9, IRS1, ISG15, ISG20, ITGAM, ITGB1, JUP, KIF15, KIF20A, KIF2C, KLHL3, KLHL5, LAP3, LAT2, LCP2, LGALS3, LGALS9, LIF, LNX1, LY96, MAP2K6, MAP3K14, MAPK10, MASP1, MME, MMP1, MMP2, MMP3, MRC1, MT2A, MUC1, MUC12, MUC2, MUC4, MVP, MX1, MX2, MYC, MYD88, NCF1, NCF2, NECTIN2, NFKBIA, NLRC5, NLRP3, OAS1, OAS2, OAS3, OASL, OLR1, OSMR, P2RX1, P2RX7, PADI2, PDCD1LG2, PECAM1, PIGR, PIK3CG, PLAU, PLAUR, PML, PPL, PRLR, PROS1, PSMB10, PSMB8, PSMB9, PSMD10, PSME1, PSME2, PTPN22, PTX3, QSOX1, RAB37, RAB7B, RAC2, RAET1E, RASGRP3, RBCK1, RELB, RIGI, RNASEL, RNF213, RSAD2, S100P, SAMHD1, SCN2B, SDC1, SELL, SERPINB2, SERPING1, SH2B3, SH3KBP1, SIGLEC15, SKP2, SLA, SLC2A5, SMAD3, SOCS1, SOD2, SP100, SP110, SQSTM1, STAT1, STAT2, STAT4, STAT6, STOM, TAP1, TAP2, TAPBP, TAPBPL, TIMP2, TLR1, TLR3, TLR6, TMT1A, TNFAIP3, TNFAIP6, TNFRSF11B, TNFRSF14, TNFRSF1B, TNFRSF9, TNFSF13B, TNFSF14, TNFSF15, TNFSF18, TNFSF4, TRIM14, TRIM21, TRIM22, TRIM25, TRIM38, TRIM48, TRIM5, TRIM55, TRIM6, TRIM63, TXNIP, UBA7, UBE2L6, UNC93B1, USP18, VAV1, VCAM1, VCL, VNN2, VTN, XAF1, XDH

Column: ppat.1012058.s016.xlsx-S9-Intersection
Genes (120): ADAR, AMPD3, ANPEP, B2M, BCL2L1, BIRC3, BST1, BST2, BTN3A1, BTN3A3, C3AR1, C4A, C7, CASP1, CASP8, CCL5, CCND1, CCR1, CD274, CD34, CD44, CD68, CD74, CDKN1A, CFH, CIITA, CLEC2B, CSF1, CTSS, CXCL10, DHX58, DTX3L, DUSP6, EBI3, EIF2AK2, ERAP2, FGF2, FN1, GBP1, GBP2, GBP3, GBP4, GBP5, GSDMD, HERC5, HERC6, HLA-B, HLA-E, HLA-F, ICAM1, IFI16, IFI27, IFI35, IFI6, IFIH1, IFIT1, IFIT2, IFIT3, IFITM1, IFITM2, IFITM3, IKBKE, IL15RA, IL18BP, ISG15, ISG20, LAP3, LGALS9, MUC1, MX1, MX2, MYD88, NECTIN2, OAS1, OAS2, OAS3, OASL, P2RX7, PDCD1LG2, PLAUR, PML, PSMB10, PSMB8, PSMB9, PTX3, RBCK1, RIGI, RNF213, RSAD2, SAMHD1, SERPINB2, SERPING1, SIGLEC15, SLC2A5, SMAD3, SOD2, SP100, SP110, STAT1, STAT6, TAP1, TAP2, TLR3, TNFRSF14, TNFSF13B, TNFSF18, TNFSF4, TRIM14, TRIM21, TRIM22, TRIM25, TRIM38, TRIM5, TXNIP, UBA7, UBE2L6, UNC93B1, USP18, XAF1, XDH
